Paper: PMC2614235
Gene lists read by software from the paper's tables and supplementary files (Rummagene). Names were converted to human gene symbols, whatever the organism studied; row order is not kept.

Column: v1.xml-Table_1-Gene
Genes (5): CACNA1C, GPD1L, KCNE3, SCN1B, SCN5A
